Paper: PMC11771614
Source: Rummagene, which extracts columns of genes from supplementary tables. Genes are given as human symbols even where the study used another organism, and not in the table's order.

Column: medi-104-e41273-s001.xlsx-S1-Unnamed_2
Genes (80): AHR, CD247, CD3D, CD3E, CD3G, CD4, CHUK, EBI3, FOS, FOXP3, GATA3, HIF1A, HSP90AA1, IFNG, IFNGR1, IFNGR2, IKBKB, IKBKG, IL12RB1, IL17A, IL17F, IL1B, IL1R1, IL1RAP, IL2, IL21, IL21R, IL22, IL23A, IL23R, IL27, IL27RA, IL2RA, IL2RB, IL2RG, IL4, IL4R, IL6, IL6R, IL6ST, IRF4, JAK1, JAK2, JAK3, JUN, LAT, LCK, MAPK8, MTOR, NFATC1, NFATC2, NFATC3, NFKB1, NFKBIA, NFKBIB, NFKBIE, PLCG1, PRKCQ, RARA, RELA, RORA, RORC, RUNX1, RXRA, RXRB, RXRG, SMAD2, SMAD3, SMAD4, STAT1, STAT3, STAT5A, STAT5B, STAT6, TBX21, TGFB1, TGFBR1, TGFBR2, TYK2, ZAP70

Column: medi-104-e41273-s001.xlsx-S2-Table_S2_Differential_Expression_Analysis_Results_of_TCDRGs_in_the_TCGA-HNSC_Cohort
Genes (74): AHR, CD3D, CD3E, CD3G, CD4, EBI3, FOS, FOXP3, GATA3, HIF1A, IFNG, IFNGR1, IFNGR2, IKBKB, IKBKG, IL12RB1, IL17A, IL17F, IL1B, IL1R1, IL1RAP, IL2, IL21, IL21R, IL22, IL23A, IL23R, IL27, IL27RA, IL2RA, IL2RB, IL2RG, IL4, IL4R, IL6, IL6R, IL6ST, IRF4, JAK1, JAK2, JAK3, JUN, LAT, LCK, MTOR, NFATC1, NFATC2, NFATC3, NFKB1, NFKBIA, NFKBIB, NFKBIE, PLCG1, PRKCQ, RARA, RELA, RUNX1, RXRA, RXRB, RXRG, SMAD2, SMAD3, SMAD4, STAT1, STAT3, STAT5A, STAT5B, STAT6, TBX21, TGFB1, TGFBR1, TGFBR2, TYK2, ZAP70
